Source: Rummagene, which extracts columns of genes from supplementary tables. Genes are given as human symbols even where the study used another organism, and not in the table's order.

Genes (217): ABCD1 ABHD6 ACP2 AGA AHNAK ANK3 ANKFY1 ANKRD27 ANXA1 ANXA11 ANXA2 ANXA6 AP1B1 AP1G1 AP1M1 AP1S2 AP3B1 AP3D1 AP3M1 AP4E1 APP ARF1 ARL8A ARL8B ARSA ARSB ASAH1 ATP11A ATP11C ATP13A2 ATP6AP1 ATP6AP2 ATP6V0A1 ATP6V0A2 ATP6V0C ATP6V0D1 ATP6V1A ATP6V1B2 ATP6V1C1 ATP6V1D ATP6V1E1 ATP6V1G1 ATP6V1H BBC3 BLOC1S1 BORCS5 CAT CD63 CHID1 CLCN3 CLCN5 CLCN6 CLCN7 CLN5 CLTC COL6A1 CPVL CST3 CTSA CTSB CTSC CTSD CTSH CTSL CTSZ DAGLB DNAJC13 DNASE2 DNM2 DPP7 DYNC1LI1 DYNC1LI2 ECE1 ENPEP FGFR3 FLOT1 FLOT2 FUCA1 FUCA2 FYCO1 GAA GDAP2 GGA1 GGA2 GGH GJA1 GLA GLB1 GNA11 GNAI1 GNAI2 GNAI3 GNB1 GNB2 GNB4 GNS GUSB HEXA HEXB HGS HPS6 HSP90AB1 HSPA8 IGF2R KIF2A LAMP1 LAMP2 LAMTOR1 LAMTOR2 LDLR LGMN LIPA LNPEP LRBA M6PR MAN2B1 MANBA MFSD1 MFSD8 MIOS MTOR MYO5A NAAA NAGA NAGLU NAGPA NAPA NAPG NCSTN NEU1 NPC1 NPC2 NSF OSTM1 PCYOX1 PI4K2A PIK3C3 PIP4P1 PLA2G15 PLBD2 PLD3 PON2 PPT1 PPT2 PRCP PRDX6 PRKCD PSAP RAB12 RAB14 RAB27A RAB2A RAB5C RAB7A RDH14 RMC1 RNASET2 RPTOR SCARB1 SCARB2 SCPEP1 SEC13 SEH1L SGSH SIDT2 SLC12A4 SLC2A13 SLC35F6 SLC39A14 SLC3A2 SLC7A5 SMPD1 SNAP23 SNAPIN SNX1 SNX14 SNX2 SOD1 SORT1 SPAG9 SPNS1 SPPL2A SQSTM1 SRC STX3 STX7 STX8 STXBP2 SUMF1 TM9SF1 TMEM106B TMEM165 TMEM192 TMEM59 TMEM9 TMEM97 TPP1 UBA1 UVRAG VAMP7 VAMP8 VMA12 VPS11 VPS13A VPS16 VPS18 VPS26A VPS33A VPS35 VPS39 VPS41 VTI1B WDR11 WDR41 WDR45B WDR48 ZC3HAV1
Column: jci-135-183592-s133.xlsx-Fig1CD-Gene_names

Genes (11): ACBD3 ALDH1A1 CLN3 CTSD GAPDH LAMP1 LAMTOR1 SLC18A2 SNCA TH TUBB3
Column: jci-135-183592-s133.xlsx-Fig3GH-Protein

Genes (253): ABCA2 ABCA3 ABCA5 ABCB9 ABCC10 ABCD1 ABCD4 ABHD6 ACP2 ANK2 ANKFY1 ANKRD27 ANXA1 ANXA11 ANXA2 ANXA6 AP3B2 AP3M2 AP4B1 AP4E1 AP5B1 AP5M1 AP5S1 AP5Z1 APP ARL8A ARL8B ARRB1 ARSD ARSG ASAH1 ASS1 ATP11A ATP11C ATP13A2 ATP6AP1 ATP6AP2 ATP6V0A1 ATP6V0A2 ATP6V0C ATP6V0D1 BACE1 BLOC1S1 BLOC1S2 BORCS5 BORCS6 CAPN1 CAPN2 CD63 CHID1 CHMP2B CLCN3 CLCN4 CLCN5 CLCN6 CLCN7 CLEC16A CLN3 CLN5 CLTB CLTC COL6A1 CP CPVL CRHBP CST3 CTSA CTSD CYB561 CYBRD1 DAGLB DEPDC5 DNAJC13 DNAJC5 DNAJC6 DNM2 DOC2A DRAM2 DYNC1LI1 DYNC1LI2 ECE1 ELAPOR1 ENTPD4 FLOT1 FLOT2 FNBP1 FTH1 GDAP2 GFAP GGA1 GGA3 GJA1 GLB1 GNA11 GNAI1 GNAI2 GNAI3 GNAQ GNB4 GNPTAB GNPTG GOT1 GPC3 GPR137B GRN HGS HGSNAT HSP90AB1 HSPA8 IDS IFITM3 IFNAR1 IGF2R INSR ITFG2 ITM2C KLHL22 KPTN KXD1 LAMP1 LAMP2 LAMTOR1 LAMTOR4 LAMTOR5 LDLR LGMN LIPA LMBRD1 LNPEP LRBA LRP1 LRP2 M6PR MAP1LC3A MCOLN1 MEAK7 MFSD1 MFSD8 MIOS MLC1 MON1B MTOR MYO5A NAPA NCSTN NEU1 NPC1 NPRL2 NSF NSG1 NSG2 OCLN P2RX4 PCYOX1 PDE1C PGAP6 PI4K2A PIP4K2A PIP4P1 PIP4P2 PLA2G15 PLD3 PON2 PPT1 PRCP PRDX6 PRKCD PSEN1 PSEN2 RAB14 RAB2A RAB5C RAB7A RAB9B RB1CC1 RDH14 RPTOR RRAGC SCARB1 SCARB2 SEH1L SH3GL2 SIDT1 SIDT2 SLC12A4 SLC15A4 SLC17A5 SLC26A11 SLC29A3 SLC2A13 SLC2A6 SLC36A1 SLC39A14 SLC49A4 SLC7A14 SMPD1 SNAP23 SNX1 SNX14 SNX16 SNX2 SOD1 SORT1 SPG11 SPNS1 SPPL2B SRC STARD3 STARD3NL STX7 STX8 SYT11 SYT7 SZT2 TECPR1 TLR3 TM9SF1 TMEM106B TMEM165 TMEM175 TMEM192 TMEM59 TMEM63A TMEM9 TMEM97 TMEM9B TPCN1 TPP1 TSC2 UBA1 UBXN6 VAMP7 VASN VMA12 VMA22 VPS11 VPS16 VPS18 VPS26A VPS33A VPS33B VPS36 VPS39 VPS41 VPS4A VTI1B WDR11 WDR24 WDR41 WDR48 WDR59 ZC3HAV1 ZFYVE26
Column: jci-135-183592-s133.xlsx-Fig3CD-Gene_names

Genes (346): ABCD1 ABHD6 ACP2 ACP5 ADA ADAM8 AGA AHNAK ANKFY1 ANKRD27 ANPEP ANXA1 ANXA11 ANXA2 ANXA6 AP1B1 AP1G1 AP1M1 AP1S1 AP1S2 AP3B1 AP3D1 AP3M1 AP3S1 AP4B1 AP4E1 AP4M1 AP4S1 AP5B1 AP5M1 AP5S1 AP5Z1 APOE APP ARL8A ARL8B ARRB1 ARSA ARSB ARSD ASAH1 ATP11A ATP11C ATP13A2 ATP6AP1 ATP6AP2 ATP6V0A1 ATP6V0A2 ATP6V0C ATP6V0D1 ATP6V1A ATP6V1B2 ATP6V1C1 ATP6V1D ATP6V1E1 ATP6V1G1 ATP6V1H BLOC1S1 BORCS5 BORCS6 BORCS7 BRI3 C9orf72 CAPN1 CAPN2 CAT CD63 CD68 CD74 CHID1 CHMP2B CLCN3 CLCN7 CLEC16A CLN3 CLN5 CLTA CLTB CLTC COL6A1 CP CPQ CPVL CREG1 CST3 CST7 CTBS CTSA CTSB CTSC CTSD CTSF CTSG CTSH CTSL CTSO CTSS CTSW CTSZ CXCR2 CXCR4 CYB561A3 CYBRD1 DAGLB DEPDC5 DNAJC13 DNAJC5 DNASE2 DNM2 DPP4 DPP7 DTX3L DYNC1LI1 DYNC1LI2 ECE1 ENTPD4 EPDR1 FLCN FLOT1 FLOT2 FNBP1 FTH1 FUCA1 FUCA2 FYCO1 GAA GABARAP GALC GALNS GBA1 GDAP2 GGA2 GGA3 GGH GIMAP5 GLA GLB1 GLMP GM2A GNAI2 GNAI3 GNAQ GNB1 GNB2 GNB4 GNPTAB GNS GOT1 GRN GUSB GZMB HCK HEXA HEXB HGS HGSNAT HLA-DMA HLA-DMB HLA-DOA HLA-DOB HLA-DPA1 HLA-DPB1 HLA-DQA1 HLA-DQB1 HLA-DRA HLA-DRB1 HLA-DRB5 HPS4 HPS6 HPSE HSP90AB1 HSPA8 IDS IDUA IFI30 IFITM3 IGF2R IL4I1 ITFG2 KIF2A KLHL22 KPTN LAMP1 LAMP2 LAMTOR1 LAMTOR2 LAMTOR4 LAMTOR5 LGMN LIPA LITAF LMBRD1 LNPEP LRBA LRP1 LRRK2 M6PR MAN2B1 MAN2B2 MANBA MFSD1 MFSD8 MIOS MON1B MPO MTOR MYO5A NAAA NAGA NAGLU NAGPA NAPA NAPG NBR1 NCSTN NEU1 NPC1 NPC2 NPRL3 NSF OSTM1 P2RX4 PCYOX1 PI4K2A PIK3C3 PIP4K2A PIP4P1 PIP4P2 PLA2G15 PLBD1 PLBD2 PLD1 PLD3 PON2 PPT1 PRCP PRDX6 PRF1 PRKCD PRSS57 PRTN3 PSAP PSEN1 RAB12 RAB14 RAB27A RAB2A RAB3A RAB5C RAB7A RB1CC1 RDH14 RMC1 RNASE2 RNASE6 RNASET2 RNF13 RPTOR RRAGA RRAGC RUBCN SCARB2 SCPEP1 SEC13 SEH1L SGSH SHKBP1 SIAE SIDT1 SIDT2 SLC11A1 SLC15A4 SLC17A5 SLC29A3 SLC2A13 SLC35F6 SLC3A2 SLC44A2 SLC7A5 SMCR8 SMPD1 SNAP23 SNAPIN SNX1 SNX2 SOD1 SORT1 SPG11 SPNS1 SPPL2A SQSTM1 SRC SRGN STARD3 STARD3NL STX3 STX7 STX8 STXBP2 SUMF1 SZT2 TCIRG1 TFEB TLR7 TM6SF1 TM9SF1 TMBIM1 TMEM106B TMEM165 TMEM175 TMEM192 TMEM63A TMEM9B TPCN1 TPP1 TRAF3IP3 TRIM23 TSC2 UBA1 UBXN6 UNC13D UNC93B1 UVRAG VAMP7 VAMP8 VMA12 VMA22 VPS11 VPS13A VPS16 VPS18 VPS26A VPS33A VPS33B VPS35 VPS39 VPS41 VTI1B WDR11 WDR24 WDR41 WDR48 WDR59 WDR81 ZC3HAV1 ZFYVE26
Column: jci-135-183592-s133.xlsx-Fig4CD-Gene_names

Genes (5): CLN3 CTSB CTSC LAMP1 LAMTOR1
Column: jci-135-183592-s133.xlsx-Fig4E-Unnamed_1

Genes (270): ABCD1 ABCD4 ABHD6 ACP2 AGA AHNAK ANK2 ANK3 ANKFY1 ANKRD27 ANXA1 ANXA11 ANXA2 ANXA6 AP1B1 AP1G1 AP1M1 AP1S1 AP1S2 AP3B1 AP3D1 AP3M1 AP3M2 AP3S1 AP4B1 AP4E1 AP5Z1 APP ARL8A ARL8B ARSA ARSB ASAH1 ATP11A ATP11C ATP13A2 ATP6AP1 ATP6AP2 ATP6V0A1 ATP6V0A2 ATP6V0D1 ATP6V1A ATP6V1B2 ATP6V1C1 ATP6V1D ATP6V1E1 ATP6V1G1 ATP6V1H ATRAID BLOC1S1 BORCS5 BORCS6 CAPN1 CAPN2 CAT CD63 CHID1 CHMP2B CLCN3 CLCN5 CLCN6 CLCN7 CLN5 CLTA CLTB CLTC COL6A1 CPVL CST3 CTBS CTSA CTSB CTSC CTSD CTSG CTSH CTSV CTSZ CYBRD1 DAGLB DNAJC13 DNAJC5 DNAJC6 DNASE2 DNM2 DPP7 DYNC1LI1 DYNC1LI2 ECE1 ENPEP ENPP1 EPDR1 FGFR3 FLCN FLOT1 FLOT2 FNBP1 FUCA1 FUCA2 FYCO1 GAA GDAP2 GGA1 GGA2 GGA3 GGH GJA1 GLA GLB1 GM2A GNA11 GNAI1 GNAI2 GNAI3 GNAQ GNB1 GNB2 GNB4 GNPTAB GNS GOT1 GUSB HEXA HEXB HGS HPS6 HSP90AB1 HSPA8 IFNAR1 IGF2R INSR ITM2C KIF2A LAMP1 LAMP2 LAMTOR1 LAMTOR2 LDLR LGMN LIPA LNPEP LRBA LRP1 LRP2 M6PR MAN2B1 MAN2B2 MEAK7 MFSD1 MFSD8 MIOS MTOR MYO5A NAGA NAGLU NAPA NAPG NCSTN NEU1 NEU3 NPC1 NPC2 NSF OCLN OSTM1 P2RX4 PCYOX1 PI4K2A PIK3C3 PIP4K2A PIP4P1 PIP4P2 PLA2G15 PLBD1 PLBD2 PLD1 PLD3 PON2 PPT1 PPT2 PRCP PRDX6 PSAP PSEN1 RAB12 RAB14 RAB27A RAB2A RAB3A RAB5C RAB7A RB1CC1 RDH14 RMC1 RNASET2 RNF13 RPTOR RRAGC SCARB1 SCARB2 SCPEP1 SEC13 SEH1L SGSH SIAE SIDT2 SLC11A2 SLC12A4 SLC15A4 SLC17A5 SLC2A13 SLC35F6 SLC3A2 SLC44A2 SLC7A5 SMPD1 SNAP23 SNAPIN SNX1 SNX14 SNX2 SOD1 SORT1 SPAG9 SPG11 SPNS1 SQSTM1 SRC STARD3NL STX3 STX7 STX8 STXBP2 SYT7 TM9SF1 TMEM106B TMEM165 TMEM192 TMEM59 TMEM63A TMEM9 TMEM97 TPP1 TSC2 UBA1 UBXN6 UNC93B1 UVRAG VAMP7 VAMP8 VMA12 VMA22 VPS11 VPS13A VPS16 VPS18 VPS26A VPS33A VPS33B VPS35 VPS39 VPS41 VTI1B WDR11 WDR24 WDR41 WDR48 WDR59 WDR81 ZC3HAV1
Column: jci-135-183592-s133.xlsx-SFig2B-Gene_names

Genes (7): ACBD3 CTSB CTSD GBA1 LAMP1 LAMTOR1 PIP4P1
Column: jci-135-183592-s133.xlsx-SFig2E-Unnamed_0

Genes (5): GAPDH GOLGA2 HSPD1 LAMP1 PIP4P1
Column: jci-135-183592-s133.xlsx-SFig4B-Unnamed_1

Paper: PMC11827837
